Paper: PMC12320997
Gene lists read by software from the paper's tables and supplementary files (Rummagene). Names were converted to human gene symbols, whatever the organism studied; row order is not kept.

Column: v1.xml-Table_1-Marker
Genes (14): CCR1, CCR4, CCR5, CCR8, CD163, CD4, CD44, CD68, CD86, CD8A, PTPRC, SELL, SPN, XCR1
